Gene lists read by software from the paper's tables and supplementary files (Rummagene). Names were converted to human gene symbols, whatever the organism studied; row order is not kept.

Genes (726): ABCC4 ABL2 ABT1 ACE ACER3 ACSL5 ACTB ACTG1 ADA ADAM12 ADAM15 ADAMTS2 ADAMTSL2 ADARB1 ADSS2 AEBP1 AFTPH AGPAT4 AKNA ALDH1A2 ALDH1A3 AMMECR1 AMPD2 ANKRD44 ANXA2 AOC3 AP1G2 AP1S1 AP5Z1 APAF1 APBA1 APRT ARAP3 ARC ARF3 ARFIP1 ARHGAP18 ARHGAP19 ARHGAP25 ARHGDIB ARL6IP1 ARMC5 ARPC1B ARPC4 ARPC5 ARRDC1 ASB6 ATF5 ATN1 ATP13A1 ATP2A3 ATP6AP2 ATP6V0A1 ATP6V0A2 ATP8B1 ATP8B2 ATP8B4 ATXN3 AZIN2 B3GAT3 B4GALT7 BACH1 BASP1 BAZ1A BCAT1 BCL2L1 BCL6B BICC1 BIN3 BLOC1S3 BMP4 BOK BST2 C2CD2 CALHM2 CAMKK2 CAP1 CARHSP1 CASP1 CATSPER2 CBL CCDC85B CCDC88C CCDC9 CCL2 CCL8 CCNA2 CCNB2 CCNL2 CD40 CD44 CD52 CD72 CD83 CDC25B CDC42SE1 CDCA8 CDK10 CDK2 CDK9 CDKN1C CDR2 CEBPD CEP164 CH25H CHFR CHST1 CHST11 CHST2 CHSY1 CIITA CLASRP CLCF1 CLCN5 CLEC4A CLN6 CMIP CMTM3 CMTM7 CNPY4 CNTLN COL12A1 COL15A1 COL16A1 COTL1 CPE CPNE2 CPXM2 CRIP1 CRISPLD2 CRTC2 CSF2RB CSNK1D CSRNP1 CTDP1 CTDSP1 CTNND1 CTSK CX3CL1 CXCL10 CXCL16 CXCR4 CYB561 CYBA CYGB DAB2 DAB2IP DACT1 DBF4 DBN1 DCLK1 DCP2 DDAH2 DDIT4L DDR2 DERL2 DHX58 DIO2 DNAJB14 DNAJC1 DOCK11 DOCK9 DOK1 DPYSL2 DPYSL3 DRAM1 DSE DUSP18 DUSP5 DUSP6 EBF1 EBPL ECE1 ECM1 EDEM1 EEIG2 EFEMP1 EFHD2 EFNB1 EGFL7 EGR2 EIF2AK2 ELMO1 ELOVL5 EML4 EMP3 ENPP2 ENTREP3 EP400 EPB41L2 EPHA2 EPHB4 EPSTI1 ERG ERLIN1 ERN1 ESAM F11R FAM110A FAM110D FAM111A FAM167B FAM171A1 FAM234B FANCG FBLN2 FBXL19 FBXO33 FES FGD3 FGF2 FGL2 FKBP10 FKBP11 FLI1 FLNA FLNB FLT1 FLT3LG FLT4 FMNL1 FMNL3 FOXP1 FTL FUOM FXYD5 FXYD6 G6PD GABBR1 GALNT4 GALNT6 GAR1 GAS7 GBP4 GCNT1 GDF15 GGT5 GHDC GIMAP1 GIMAP8 GIPC3 GLA GLIPR2 GMEB2 GMFG GNG2 GNL1 GPR176 GPSM2 GPSM3 GRB10 GRK2 GSDMD GUK1 GXYLT1 H2AX H3-3B HDAC7 HELZ2 HEY1 HHEX HLA-A HLA-DMA HLA-E HLX HOMER3 HPCAL1 HSD17B11 HSD17B7 IER2 IER5L IFFO2 IFI16 IFI27 IFI44 IFNGR2 IGF1 IKBIP IKBKB IL17D IL17RA IL2RG IL33 IL3RA IL6ST INF2 INHBA INMT INPP5D IQGAP1 IRAG2 IRAK3 IRAK4 IRF1 IRF7 IRF9 ISG15 ITGA2B ITGB3 ITPR3 ITPRIPL1 ITPRIPL2 JAG1 JUNB JUND KAT6A KCNN4 KCTD17 KDELR1 KDM2A KDM5B KHNYN KLF16 KLF2 KLF6 KLF7 KRT18 LASP1 LCP2 LDLR LDLRAP1 LFNG LHFPL2 LHX6 LIG1 LIMA1 LIMD2 LLGL1 LMBR1L LMNB1 LOX LOXL2 LOXL3 LPAR1 LPCAT1 LRP1 LRP11 LRRC8A LRRC8C LRRK1 LRRN2 LSM6 LSP1 LTBR LUC7L LXN LYL1 LYN MAF MAML2 MAP3K1 MAPK11 MAPK3 MARCKS MARCKSL1 MAX MBD6 MCAM MCM6 MCUB MDK MED30 MFAP5 MGAT4A MICALL2 MICB MID1 MILR1 MLKL MMP14 MNT MOB3C MOGS MRC2 MSX1 MT-ATP6 MT-CO3 MT-ND4 MT-ND4L MTHFD1L MTMR11 MYC MYD88 MYH9 MYL6 MYO1E MYO6 MYO9B N4BP2L1 NAB2 NAGLU NBEAL2 NCBP3 NDRG1 NECAP2 NEK6 NEMP1 NEURL1B NFATC4 NFIB NFKBIA NHSL2 NIBAN2 NLGN2 NLRC5 NMB NNMT NOL4L NOVA1 NOVA2 NPC1 NPDC1 NPR1 NR2C2AP NRM NRP1 NRP2 NRROS NSMF NUAK2 NUMBL NUP50 NXN OAS2 OAS3 OASL OGFR OLFML3 ORAI1 OSBPL7 OSMR P2RX4 P3H1 PALM PAN3 PAPSS2 PAQR7 PBX2 PDGFB PDGFRB PDZD4 PEAR1 PECAM1 PENK PGF PGGHG PGM2L1 PHF11 PHF13 PHF19 PHGDH PI4K2B PIK3R3 PIK3R6 PIP4K2A PKN3 PLAC9 PLAU PLAUR PLCB3 PLEKHA8 PLPP2 PLSCR3 PLXDC1 PLXNB2 PLXNC1 PNP PODXL POLD3 POLR2H PPARD PPP1R15B PPP1R18 PPP1R35 PPP1R9B PPP3CA PRAF2 PRCP PREX1 PROSER3 PRR3 PRRG2 PSAT1 PSMB8 PSMB9 PSMG3 PTBP3 PTGER4 PTGIS PTGS1 PTMA PTPN18 PTTG1 PTX3 PYGL RAB13 RAB27A RAB32 RAB3D RAB3IL1 RAB8B RAI14 RAP2B RAPGEF3 RARG RASA3 RASA4 RASGRF2 RASIP1 RASSF2 RBM43 RBMS1 RBMX2 RBP1 RBPJ RCC2 RCE1 RCN1 RCN3 RDH11 REEP4 RELA RELT RFWD3 RGS10 RGS16 RHBDD2 RHBDF2 RHEBL1 RHOC RHOG RHOU RIGI RILPL2 RIN1 RNF145 RPL17 RPS6KA4 RPS8 RTEL1 RUFY3 RUNX1 RUSC1 S100A11 S100A16 S100A6 S1PR2 SAMD4B SBNO2 SCARF1 SCARF2 SDC3 SEC61B SEC62 SEMA3F SEMA3G SEMA7A SENP1 SERP1 SERPINE2 SERPINF1 SERTAD1 SESN3 SETD1A SFI1 SFT2D1 SFXN3 SGPL1 SGPP1 SGSH SH3BGRL2 SH3BGRL3 SH3BP2 SH3PXD2B SIDT2 SIRT7 SKAP2 SLC12A9 SLC15A3 SLC16A3 SLC1A5 SLC20A1 SLC25A1 SLC25A37 SLC29A3 SLC2A3 SLC30A4 SLC35C1 SLC35H1 SLC39A11 SLC41A2 SLC43A2 SLC52A2 SLC75A1 SLC8B1 SLFN13 SLFN5 SMARCD1 SMARCD2 SMC5 SMIM14 SMIM3 SNAI1 SNIP1 SNRK SNX33 SOAT1 SOCS3 SOX4 SP110 SPATA13 SPECC1 SPHK1 SPNS2 SPPL3 SPSB2 SRC SREK1IP1 SRGAP1 SRPX2 SRSF9 SS18 SSC5D STARD4 STAT2 STIM2 STING1 STK10 STK17B STX4 SULF1 SUSD6 SV2A SYDE1 SYT11 SYVN1 TACC3 TAF1D TAGLN TAGLN2 TAMALIN TAP1 TAP2 TBC1D10A TBC1D10B TBC1D9 TBX18 TCF4 TCIRG1 TDG TECPR1 TEP1 TET3 TFE3 TGFB3 TGFBI TGIF1 THBS2 TIAM1 TIMELESS TLE3 TMED3 TMEM106A TMEM109 TMEM138 TMEM170A TMEM184B TMEM208 TMEM219 TMEM50A TMEM51 TMEM86B TMOD3 TMSB10 TMSB4X TMUB2 TNC TNFAIP3 TNFRSF1B TNFSF12 TNRC18 TOR3A TRA2A TRABD2B TRADD TRAF5 TRAM2 TRERF1 TRIB3 TRIM25 TRIM47 TRIM5 TRIM65 TRPS1 TRPV2 TSKU TSPAN14 TTC13 TTC39B TTC7A TTYH3 TUBB3 UBE2L6 UFM1 UGCG UNC5B UNC93B1 UPF3B USF1 USP36 VASH1 VASN VASP VAT1 VCAN VILL VKORC1 WDR54 WIPF1 WSB1 XAF1 XPO6 ZC3HAV1 ZDHHC18 ZDHHC20 ZFYVE27
Column: Table_4.xlsx-Sheet1-Table_4_List_of_transcripts_in_each_of_the_four_detected_WGCNA_module
Caption: to a color: turquoise, brown, blue, and yellow (Figure 6A, Supplementary Figure II, and **Supplementary Table 4**)  Click here for additional data file

Genes (59): ADAM8 AOAH APBB1IP ARHGAP30 ARHGAP45 ARHGAP9 BCL2A1 BIN2 CAPG CD300A CD300LF CD37 CD68 CFP CORO1A CSF3R CTSS CYTIP DEF6 DOK3 EVI2A FERMT3 FGR GMIP GNA15 HAVCR2 HCLS1 HMOX1 IFI30 IL1RN IRF8 ITGAX LAPTM5 LAT2 LCP1 LILRB3 LRRC25 LST1 MXD1 MYO1F MYO1G NCF1 NCF2 NFAM1 PIK3CD PIK3R5 POU2F2 PTAFR PTPN6 PTPN7 PTPRC RAC2 RPS6KA1 SASH3 SELPLG SH3BP1 SNX20 TBXAS1 TREM2
Column: Table_4.xlsx-Sheet1-Unnamed_1
Caption: to a color: turquoise, brown, blue, and yellow (Figure 6A, Supplementary Figure II, and **Supplementary Table 4**)  Click here for additional data file

Genes (40): ANKRD13A ARF6 CANT1 CFL1 CORO1C CPD CTSC EDEM2 ENTPD7 FURIN GLTP GOSR2 HM13 ITGA5 MSN NRAS NSF PDIA3 PDIA4 PRELID1 PRR13 RCC1 SCAMP2 SEC22B SERPINE1 SIRPA SLC35A2 SSR1 SURF4 TES TIMP1 TMBIM1 TMED9 TMEM43 TOR1B TUBA1B UBASH3B UBE2Z USP12 ZDHHC9
Column: Table_4.xlsx-Sheet1-Unnamed_2
Caption: to a color: turquoise, brown, blue, and yellow (Figure 6A, Supplementary Figure II, and **Supplementary Table 4**)  Click here for additional data file

Genes (38): BGN C1QTNF6 CCDC80 CILP CMKLR1 COL1A1 COL1A2 COL5A1 COL5A2 COL6A3 COL8A1 CTHRC1 DAP DOCK10 ENC1 EPHB3 FAM114A1 FAP FN1 FOXS1 FSCN1 IQGAP2 ITGA4 KDELR3 LRRC17 LTBP2 NCS1 OLFML2B P4HA3 PMEPA1 POSTN S100A4 SLC17A5 SUMF1 TANC2 TGFB2 THY1 TMEM119
Column: Table_4.xlsx-Sheet1-Unnamed_3
Caption: to a color: turquoise, brown, blue, and yellow (Figure 6A, Supplementary Figure II, and **Supplementary Table 4**)  Click here for additional data file

Genes (904): ABCC4 ABL2 ABT1 ACE ACER3 ACSL5 ACTB ACTG1 ADA ADAM12 ADAM15 ADAM8 ADAMTS2 ADAMTSL2 ADARB1 ADSS2 AEBP1 AFTPH AGPAT4 AKNA ALDH1A2 ALDH1A3 AMMECR1 AMOTL1 AMPD2 ANKRD13A ANKRD44 ANPEP ANXA2 AOAH AOC3 AP1G2 AP1S1 AP5Z1 APAF1 APBA1 APBB1IP APRT ARAP3 ARC ARF3 ARF6 ARFIP1 ARHGAP18 ARHGAP19 ARHGAP25 ARHGAP30 ARHGAP45 ARHGAP9 ARHGDIB ARL6IP1 ARMC5 ARPC1B ARPC4 ARPC5 ARRDC1 ASB6 ATF5 ATN1 ATP13A1 ATP2A3 ATP6AP2 ATP6V0A1 ATP6V0A2 ATP6V1A ATP8B1 ATP8B2 ATP8B4 ATXN3 AZIN2 B3GAT3 B4GALT7 BACH1 BASP1 BAZ1A BCAT1 BCL2A1 BCL2L1 BCL6B BGN BICC1 BIN2 BIN3 BLMH BLOC1S3 BMP4 BOK BST2 C1QTNF6 C2CD2 CALHM2 CAMKK2 CAND1 CANT1 CAP1 CAPG CARHSP1 CASP1 CASP8 CATSPER2 CBL CCDC80 CCDC85B CCDC88C CCDC9 CCL2 CCL8 CCNA2 CCNB2 CCNF CCNL2 CD300A CD300LF CD37 CD40 CD44 CD52 CD68 CD72 CD83 CDC25B CDC42SE1 CDCA8 CDK1 CDK10 CDK2 CDK9 CDKN1C CDR2 CEBPD CEP164 CFL1 CFP CH25H CHFR CHST1 CHST11 CHST2 CHSY1 CIITA CILP CLASRP CLCF1 CLCN5 CLEC4A CLEC5A CLN6 CMIP CMKLR1 CMTM3 CMTM7 CNOT6 CNPY4 CNTLN COL12A1 COL15A1 COL16A1 COL1A1 COL1A2 COL5A1 COL5A2 COL6A3 COL8A1 CORO1A CORO1C COTL1 CPD CPE CPNE2 CPXM1 CPXM2 CRIP1 CRISPLD2 CRLF1 CRTC2 CSF2RB CSF3R CSNK1D CSRNP1 CTDP1 CTDSP1 CTHRC1 CTNND1 CTSC CTSK CTSS CX3CL1 CXCL10 CXCL16 CXCR4 CYB561 CYBA CYGB CYTIP DAB2 DAB2IP DACT1 DAP DBF4 DBN1 DCLK1 DCP2 DDAH2 DDIT4L DDR2 DEF6 DERL2 DHX58 DIO2 DNAJB14 DNAJC1 DOCK10 DOCK11 DOCK9 DOK1 DOK3 DPYSL2 DPYSL3 DRAM1 DSE DUSP18 DUSP5 DUSP6 EBF1 EBPL ECE1 ECM1 EDEM1 EDEM2 EEIG2 EFEMP1 EFHD2 EFNB1 EGFL7 EGR2 EIF2AK2 ELK4 ELMO1 ELOVL5 EML4 EMP3 ENC1 ENPP2 ENTPD7 ENTREP3 EP400 EPB41L2 EPHA2 EPHB3 EPHB4 EPSTI1 ERG ERLIN1 ERN1 ESAM EVI2A F11R FAM110A FAM110D FAM111A FAM114A1 FAM167B FAM171A1 FAM234B FANCG FAP FBLN2 FBXL19 FBXO33 FERMT3 FES FGD3 FGF2 FGL2 FGR FKBP10 FKBP11 FLI1 FLNA FLNB FLT1 FLT3LG FLT4 FMNL1 FMNL3 FN1 FOXO1 FOXP1 FOXS1 FSCN1 FSTL1 FTL FUOM FURIN FXYD5 FXYD6 G6PD GABBR1 GALNT4 GALNT6 GAR1 GAS7 GBP4 GCNT1 GDF15 GGT5 GHDC GIMAP1 GIMAP8 GIPC3 GLA GLIPR2 GLTP GMEB2 GMFG GMIP GNA12 GNA15 GNG2 GNL1 GOSR2 GPR176 GPSM2 GPSM3 GRB10 GRK2 GSDMD GUK1 GXYLT1 H2AX H3-3B HAUS1 HAVCR2 HCLS1 HDAC7 HELZ2 HEY1 HHEX HLA-A HLA-DMA HLA-E HLX HM13 HMGCR HMOX1 HOMER3 HPCAL1 HSD17B11 HSD17B7 IER2 IER5L IFFO2 IFI16 IFI27 IFI30 IFI44 IFNGR2 IGF1 IKBIP IKBKB IL17D IL17RA IL1RN IL2RG IL33 IL3RA IL6ST INF2 INHBA INMT INPP5D IQGAP1 IQGAP2 IRAG2 IRAK3 IRAK4 IRF1 IRF7 IRF8 IRF9 ISG15 ITGA2B ITGA4 ITGA5 ITGAX ITGB3 ITPR3 ITPRIPL1 ITPRIPL2 JAG1 JUNB JUND KAT6A KCNN4 KCTD17 KDELR1 KDELR3 KDM2A KDM5B KHNYN KIF13B KLF16 KLF2 KLF6 KLF7 KRT18 LAMC2 LAPTM5 LASP1 LAT2 LCP1 LCP2 LDLR LDLRAP1 LEMD3 LFNG LHFPL2 LHX6 LIG1 LILRB3 LIMA1 LIMD2 LLGL1 LMBR1L LMNB1 LOX LOXL2 LOXL3 LPAR1 LPCAT1 LPIN2 LRP1 LRP11 LRRC17 LRRC25 LRRC8A LRRC8C LRRK1 LRRN2 LSM6 LSP1 LST1 LTBP2 LTBR LUC7L LXN LYL1 LYN MAF MAML2 MAP3K1 MAPK11 MAPK3 MARCKS MARCKSL1 MAX MBD6 MCAM MCM6 MCUB MDK MED30 MFAP5 MGAT4A MICALL2 MICB MID1 MILR1 MLKL MMP14 MNT MOB3C MOGS MRC2 MSMO1 MSN MSX1 MT-ATP6 MT-CO3 MT-ND4 MT-ND4L MTHFD1L MTMR11 MXD1 MYC MYD88 MYH9 MYL6 MYO1E MYO1F MYO1G MYO6 MYO9B N4BP2L1 NAB2 NAGLU NBEAL2 NCBP3 NCF1 NCF2 NCS1 NDRG1 NECAP2 NEK6 NEMP1 NEURL1B NFAM1 NFATC4 NFIB NFKBIA NHSL2 NIBAN2 NLGN2 NLRC5 NMB NNMT NOL4L NOVA1 NOVA2 NPC1 NPDC1 NPR1 NR2C2AP NRAS NRM NRP1 NRP2 NRROS NSF NSMF NUAK2 NUMBL NUP50 NXN OAS2 OAS3 OASL OGFR OLFML2B OLFML3 ORAI1 OSBPL7 OSMR P2RX4 P3H1 P4HA3 PAK1 PALM PAN3 PANK2 PAPSS2 PAQR7 PBX2 PDGFB PDGFRB PDIA3 PDIA4 PDZD4 PEAR1 PECAM1 PENK PGF PGGHG PGM2L1 PHACTR4 PHF11 PHF13 PHF19 PHGDH PI4K2B PIK3CD PIK3R3 PIK3R5 PIK3R6 PIP4K2A PKN3 PLAC9 PLAU PLAUR PLCB3 PLEKHA8 PLPP2 PLSCR3 PLXDC1 PLXNB2 PLXNC1 PMEPA1 PNP PODXL POLD3 POLR2H POSTN POU2F2 PPARD PPARG PPP1R15B PPP1R18 PPP1R35 PPP1R9B PPP3CA PRAF2 PRCP PRELID1 PREX1 PRG4 PROSER3 PRR13 PRR3 PRRG2 PSAT1 PSMB8 PSMB9 PSMG3 PTAFR PTBP3 PTGER4 PTGIS PTGS1 PTMA PTPN18 PTPN6 PTPN7 PTPRC PTTG1 PTX3 PYGL R3HCC1L RAB13 RAB27A RAB32 RAB3D RAB3IL1 RAB8B RAC2 RAI14 RAP2B RAPGEF3 RARG RASA3 RASA4 RASGRF2 RASIP1 RASSF2 RBM43 RBMS1 RBMX2 RBP1 RBPJ RCC1 RCC2 RCE1 RCN1 RCN3 RDH11 REEP4 RELA RELT RFWD3 RGS10 RGS16 RHBDD2 RHBDF2 RHEBL1 RHOC RHOG RHOU RIC1 RIGI RILPL2 RIN1 RNF145 RPL17 RPS6KA1 RPS6KA4 RPS8 RTEL1 RUFY3 RUNX1 RUSC1 S100A11 S100A16 S100A4 S100A6 S1PR2 SAMD4B SASH3 SBNO2 SCAMP2 SCARF1 SCARF2 SDC3 SEC22B SEC61B SEC62 SELPLG SEMA3F SEMA3G SEMA7A SENP1 SERP1 SERPINE1 SERPINE2 SERPINF1 SERTAD1 SESN3 SETD1A SFI1 SFT2D1 SFXN3 SGPL1 SGPP1 SGSH SH3BGRL2 SH3BGRL3 SH3BP1 SH3BP2 SH3PXD2B SIDT2 SIRPA SIRT7 SKAP2 SLC12A9 SLC15A3 SLC16A3 SLC17A5 SLC1A5 SLC20A1 SLC25A1 SLC25A37 SLC29A3 SLC2A3 SLC30A4 SLC35A2 SLC35C1 SLC35H1 SLC36A1 SLC39A11 SLC41A2 SLC43A2 SLC52A2 SLC75A1 SLC8B1 SLFN13 SLFN5 SMAD5 SMARCD1 SMARCD2 SMC5 SMIM14 SMIM3 SNAI1 SNIP1 SNRK SNX20 SNX33 SOAT1 SOCS3 SOCS5 SOX4 SP110 SPATA13 SPECC1 SPHK1 SPNS2 SPPL3 SPSB2 SPTLC1 SRC SREK1IP1 SRGAP1 SRPX2 SRSF9 SS18 SSC5D SSR1 STARD4 STAT2 STIM2 STING1 STK10 STK17B STX4 SULF1 SUMF1 SURF4 SUSD3 SUSD6 SV2A SYDE1 SYT11 SYVN1 TACC3 TAF1D TAGLN TAGLN2 TAMALIN TANC2 TAP1 TAP2 TBC1D10A TBC1D10B TBC1D9 TBX18 TBXAS1 TCF4 TCIRG1 TDG TECPR1 TEP1 TES TET3 TFE3 TGFB2 TGFB3 TGFBI TGIF1 THBS2 THOC2 THY1 TIAM1 TIMELESS TIMP1 TLE3 TLR1 TMBIM1 TMED3 TMED9 TMEM106A TMEM109 TMEM119 TMEM138 TMEM170A TMEM183A TMEM184B TMEM208 TMEM219 TMEM43 TMEM50A TMEM51 TMEM68 TMEM86B TMOD3 TMSB10 TMSB4X TMUB2 TNC TNFAIP3 TNFRSF1B TNFSF12 TNRC18 TOR1B TOR3A TRA2A TRABD2B TRADD TRAF5 TRAM2 TREM2 TRERF1 TRIB3 TRIM25 TRIM47 TRIM5 TRIM65 TRPS1 TRPV2 TSKU TSPAN14 TTC13 TTC39B TTC7A TTYH3 TUBA1B TUBB3 UBASH3B UBE2L6 UBE2Z UFM1 UGCG UNC5B UNC93B1 UPF3B USF1 USP12 USP36 UTRN VASH1 VASN VASP VAT1 VCAN VILL VKORC1 WDFY2 WDR54 WIPF1 WSB1 XAF1 XPO6 ZC3HAV1 ZDHHC18 ZDHHC20 ZDHHC9 ZFYVE27
Column: Table_3.xlsx-Sheet1-Table_3_List_of_transcripts_significantly_and_inversely_correlated_with_PKP2_in_the_PKP2cKO_RiboTag_data_and_localized_in_the_PKP2-GTEx_data_plot
Caption: 5D. A total of 912 significant transcripts were identified through this process (dataset in **Supplementary Table 3**)  Click here for additional data file

Paper: PMC7849609
